Paper: PMC12362784 (part 1 of 2)
Source: Rummagene, which extracts columns of genes from supplementary tables. Genes are given as human symbols even where the study used another organism, and not in the table's order.

Column: ADVS-12-2502740-s001.xlsx-NB-4_DEGs-Arsenic_Trioxide_vs_NaOH
Genes (1617): AARS2, ABCA7, ABCB11, ABCB8, ABCC10, ABCC6, ABCD1, ABCD4, ABHD11, ABHD14A, ABHD16B, ABHD18, ABO, ABRACL, ACAP1, ACAT1, ACBD4, ACP5, ACSL5, ACTN4, ADAM15, ADAM8, ADAMTSL4, ADAMTSL5, ADAT2, ADD2, ADGRG3, ADGRG5, ADM5, ADRM1, AEBP1, AFMID, AGAP2, AGAP6, AGMAT, AGTRAP, AHI1, AIG1, AIMP1, AIP, AJM1, AKAP8L, AKT1S1, ALAS1, ALDH16A1, ALDH3B1, ALG11, ALG2, ALG3, ALKBH2, ALKBH6, ALOX5AP, ALYREF, AMN, AMPD3, ANAPC2, ANAPC4, ANGPTL6, ANKDD1A, ANKLE1, ANKMY1, ANKRD10, ANKRD11, ANKRD13B, ANKRD18A, ANKRD24, ANKRD33B, ANKS3, ANKZF1, ANO7, ANP32E, ANTKMT, ANXA3, ANXA7, AOC1, AP1G2, AP4B1, AP4S1, AP5B1, AP5Z1, ARAP3, ARFGAP1, ARFGAP3, ARFRP1, ARHGAP15, ARHGAP4, ARHGAP45, ARHGAP9, ARHGDIB, ARHGEF1, ARIH2, ARL11, ARL8A, ARMC8, ARMH1, ARPC4, ARRDC1, ARRDC2, ARRDC4, ART3, ASB1, ASB2, ASB3, ASF1A, ASPHD1, ASPNAT, ASPSCR1, ATAD3A, ATAD3B, ATF5, ATF7IP2, ATG16L2, ATG2A, ATG4B, ATG7, ATOX1, ATP13A1, ATP23, ATP5IF1, ATP5ME, ATP5PD, ATP5PF, ATP6AP1, ATP6V0A2, ATP6V0B, ATP6V0C, ATP6V0E1, ATP6V1E1, ATP6V1G1, ATP8B3, ATP8B4, ATPSCKMT, AUP1, AURKAIP1, AVPR2, AXIN1, AZI2, AZU1, B3GAT3, B3GNT7, B3GNT8, B4GALT7, BAG3, BAX, BAZ1A, BCAN, BCAP31, BCKDK, BCL2A1, BCL2L11, BCL2L12, BCL3, BDH2, BEGAIN, BHLHE40, BICRA, BID, BIN3, BIRC3, BLCAP, BLOC1S2, BMAL2, BOLA3, BORCS8, BPI, BPNT1, BRAT1, BRD9, BST1, BUD23, C11orf21, C11orf71, C11orf98, C14orf93, C16orf54, C19orf38, C1QTNF6, C1RL, C1orf162, C20orf204, C20orf96, C5orf63, C8G, CACNA2D4, CACNB1, CAMTA2, CAPN10, CAPN11, CAPN15, CAPS, CARMIL2, CASP9, CAST, CATSPER2, CBARP, CBX6, CC2D1A, CCDC102A, CCDC127, CCDC137, CCDC154, CCDC159, CCDC174, CCDC57, CCDC59, CCDC61, CCDC66, CCDC78, CCDC88B, CCDC93, CCDC9B, CCL2, CCL20, CCL23, CCND1, CCNE1, CCNH, CCNL1, CCPG1, CCR10, CCS, CCZ1, CD14, CD300LF, CD37, CD38, CD40, CD46, CD52, CD55, CD59, CD63, CD79A, CD84, CDA, CDC34, CDC37, CDH23, CDHR1, CDHR5, CDIN1, CDK10, CDK11A, CDK2AP1, CDK5RAP3, CDK6, CDK9, CDS2, CEACAM6, CEBPB, CEBPD, CEBPE, CEBPZOS, CEL, CELSR3, CENATAC, CENPT, CENPV, CEP43, CEP70, CERS1, CERS5, CETN2, CFAP298, CFAP36, CFAP58, CFLAR, CHCHD10, CHCHD7, CHD1L, CHKA, CHMP6, CHORDC1, CHPF, CHRD, CHTF18, CIAO2A, CIAO2B, CIAO3, CIB1, CIB3, CILP2, CIMAP1B, CIRBP, CISD3, CITED4, CKM, CLASRP, CLC, CLCF1, CLCN7, CLDN15, CLDND2, CLEC4D, CLEC5A, CLEC7A, CLHC1, CLIP4, CLK2, CLK3, CLMB, CLPB, CLTCL1, CLUH, CMSS1, CNDP2, CNIH4, CNKSR1, CNN2, CNPY2, COA3, COG7, COL18A1, COL26A1, COL4A2, COL6A3, COL7A1, COL9A2, COMMD3, COMTD1, COQ10A, CORO2A, CORO7, COTL1, COX14, COX17, COX19, COX5B, COX6C, CPAP, CPEB3, CPM, CPS1, CPSF1, CPT1B, CR1, CRACR2B, CREB3L2, CRELD2, CRIP1, CRIPT, CRTC1, CSAD, CSF1, CSF2RB, CSK, CSNK2B, CST7, CSTA, CSTF2, CTNS, CTSA, CTSD, CTSL, CTSZ, CUL9, CUTC, CWC15, CWC27, CXCL8, CXCR2, CXCR4, CXXC5, CYBA, CYBB, CYBC1, CYFIP2, CYP27B1, CYTH4, D2HGDH, DACH1, DAGLB, DAP3, DAPK3, DAPP1, DBF4B, DBN1, DBNL, DCDC2B, DCSTAMP, DDIAS, DDIT3, DDRGK1, DDX10, DDX51, DDX55, DDX56, DEF6, DEFA3, DEFA4, DENND1A, DENND3, DENND4B, DENND6B, DESI1, DGKA, DGKQ, DGUOK, DHRS7B, DHRS9, DHX34, DHX37, DIPK1B, DISP2, DKC1, DMAP1, DMXL2, DNAH14, DNAH17, DNAH3, DNAJB11, DNAJC10, DNAJC2, DNAJC3, DNAJC30, DNAJC5, DNASE1, DOK7, DOT1L, DPF1, DPH7, DPP7, DRAM1, DRG2, DROSHA, DST, DUS3L, DUSP16, DUSP28, DYNLRB1, DYRK4, DYSF, DZIP3, E2F3, E4F1, EAF2, EBI3, EBP, ECHS1, EEF1D, EEF1E1, EGR1, EGR3, EHBP1L1, EID3, EIF5A2, EIF5B, EIF6, ELF4, ELMO3, ELOC, ELOVL6, EMC9, EME2, EMG1, EML3, ENO3, ENOSF1, ENPP3, ENTPD1, ENTPD6, ENTR1, ENY2, EP400, ERBB2, ERLIN1, ESF1, ESRRA, EXOG, EXOSC1, EXOSC3, EXOSC4, EXOSC7, F12, F8A1, FAAP100, FABP5, FAH, FAM107B, FAM124A, FAM162A, FAM174C, FAM204A, FAM216A, FAM219A, FAM222B, FAM229A, FAM24B, FAM50A, FAR2, FARSB, FASTK, FASTKD1, FASTKD4, FAT1, FBRSL1, FBXL19, FBXL5, FBXO41, FBXO6, FBXW4, FCAR, FCGR1A, FCSK, FERMT3, FES, FGD4, FGR, FHIP1B, FHIP2B, FKBP2, FKBP3, FLAD1, FLCN, FLNA, FLOT1, FLYWCH1, FMN1, FMNL1, FOSB, FOSL1, FOXC1, FOXP4, FRG1, FSCN2, FTL, FUCA2, FUOM, FUT4, FUT7, FYRD1, G0S2, G6PD, GADD45A, GAK, GAL, GAL3ST4, GALNT3, GALT, GANC, GAR1, GAS6, GATA1, GATD1, GATD3, GCA, GCH1, GCLM, GCN1, GDAP1, GDAP1L1, GDI1, GEN1, GFOD1, GGA1, GGA3, GGH, GGN, GGT1, GHRL, GIGYF1, GIPR, GLA, GLYCTK, GMIP, GMPPA, GNG5, GNL2, GNPDA1, GNPTG, GOLGA3, GOLGA8A, GOLGA8B, GOT1, GPAA1, GPATCH4, GPC2, GPHRA, GPNMB, GPR132, GPR160, GPR25, GPR35, GPR84, GPS2, GPT, GPX4, GRAMD1B, GRB10, GRIN2D, GRIN3B, GRK2, GRK3, GRK6, GRPEL1, GSDMB, GSDMD, GSE1, GSR, GSTP1, GTF2A2, GTF2F2, GTF2IRD2, GTF3C3, GTF3C6, GTPBP2, GTSF1, GYG1, GYS1, H2AC20, HAGHL, HAUS7, HAUS8, HCFC1, HCLS1, HCN2, HCST, HDAC10, HDAC4, HDDC2, HDGF, HEATR9, HEMK1, HEMK2, HEXA, HGF, HGS, HHLA2, HIBCH, HIGD1A, HINT1, HIP1R, HK3, HM13, HMGN3, HMGN5, HMOX1, HNMT, HOMER3, HOOK2, HOXD13, HPCAL1, HPS5, HSPA1A, HSPA1B, HSPA4L, HSPA5, HSPA9, HSPBAP1, HSPE1, HSPH1, HTATIP2, HTR2B, HUS1, HYAL3, ID2, IDH1, IDH3A, IDH3G, IDUA, IER2, IFI27L2, IFI30, IFITM10, IFRD1, IFT46, IFT57, IFTAP, IKBKG, IKZF3, IL17B, IL18RAP, IL1B, IL1RAP, IL23A, IL4I1, IMPA1, IMPDH1, INAVA, INHBC, INHBE, INPP1, INPPL1, INTS1, INTS11, INTS4, IQCB1, IQGAP3, IRF3, IRGM, IRS2, ISL2, ITGA2B, ITGAD, ITGAE, ITGAX, ITPR1, IVD, IWS1, JPH3, JTB, JUNB, JUND, KANSL3, KAT2A, KAZALD1, KCNAB2, KCNH2, KCNK5, KCTD13, KDM6B, KIAA1755, KIF21A, KIF21B, KLC2, KLF10, KLF5, KLHDC4, KLHL17, KMT2D, KMT5C, KPTN, KRABD3, KREMEN2, KRT79, KRTCAP2, KSR1, L3MBTL2, LAGE3, LAIR1, LAMP1, LAMTOR5, LAPTM5, LAS1L, LAT2, LBHD1, LCLAT1, LCP2, LFNG, LIMD2, LIME1, LIMK1, LIMK2, LIN7A, LMNTD2, LMTK3, LONP1, LONRF3, LPAR2, LPCAT2, LPO, LRG1, LRP3, LRRC25, LRRC43, LRRFIP2, LRRK2, LRSAM1, LSM3, LSM5, LTB4R, LTV1, LUC7L, LY6G5B, LYAR, LYL1, LYRM1, LZTS2, MAEA, MAK16, MAN2A2, MAN2C1, MANF, MAP2K2, MAP3K9, MAP4K2, MAP7, MAPK12, MAPK13, MAPK14, MAPK8IP3, MARCKS, MAST3, MBD3, MBD6, MCEMP1, MCOLN1, MCRIP2, MCU, ME2, MED10, MED8, MEF2D, MERTK, METRNL, METTL1, METTL26, METTL5, MFSD1, MFSD11, MFSD12, MFSD2A, MGAM, MGAT4B, MGLL, MGST1, MICAL1, MICAL3, MICALL1, MICOS10, MICU1, MIDN, MIGA2, MIIP, MINAR1, MINDY3, MINK1, MISO1, MITD1, MIX23, MLF2, MLPH, MLXIP, MMP17, MNDA, MOK, MPP1, MRAS, MRGBP, MROH1, MROH6, MRPL1, MRPL12, MRPL20, MRPL23, MRPL27, MRPL28, MRPL47, MRPL48, MRPL51, MRPL57, MRPL58, MRPS16, MRPS17, MRPS21, MRPS33, MRPS5, MRTO4, MSRB1, MSRB3, MT1E, MT1F, MT1G, MT1X, MT2A, MTARC1, MTF1, MTG1, MTHFR, MTLN, MTX2, MUC5B, MXRA8, MYB, MYBBP1A, MYBPC3, MYEOV, MYH3, MYL5, MYO15B, MYO1F, MYO1G, MYO5A, MYRF, NAA10, NAA38, NAA40, NABP1, NACC2, NADK, NADSYN1, NAPRT, NAT1, NAT9, NAXE, NCBP2AS2, NCF1, NCF2, NCF4, NCKAP1L, NCLN, NDFIP1, NDOR1, NDUFA13, NDUFA3, NDUFAB1, NDUFAF2, NDUFAF3, NDUFAF4, NDUFAF5, NDUFAF7, NDUFAF8, NDUFB1, NDUFB2, NDUFB7, NDUFB9, NDUFC1, NDUFC2, NDUFS5, NDUFS6, NDUFS8, NDUFV2, NECAB3, NECTIN1, NENF, NEURL2, NFAM1, NFATC2, NFATC3, NFE2, NFIC, NFKBIZ, NFXL1, NICOL1, NIT2, NLRP12, NME1, NME3, NMRAL1, NOAZFP, NOC4L, NOL6, NOL7, NOP10, NOP16, NOP2, NOP58, NOPCHAP1, NOS3, NOTCH1, NOXA1, NOXO1, NPAS1, NPIPA1, NPIPB5, NQO2, NR1I2, NR2C1, NR2F6, NR6A1, NRG4, NSMCE4A, NSUN5, NT5C2, NUP42, NUTM2G, NXF3, NXPE3, OARD1, OAZ1, OCIAD2, OCRL, OFD1, OGFOD2, OGFR, OPLAH, ORAI2, ORMDL1, OSBPL2, OSGIN1, OXER1, OXLD1, P2RY2, P4HB, PAAF1, PABPC1L, PACS2, PADI2, PADI4, PARP3, PARP6, PAXBP1, PAXX, PCBD2, PCDHA2, PCED1A, PCGF3, PCID2, PCK2, PCNX3, PCOLCE2, PCP2, PCSK4, PCYOX1L, PDCD5, PDCD6IP, PDE1B, PDHA1, PDLIM7, PDZD4, PDZD7, PEAK3, PERM1, PET100, PEX16, PFDN2, PFDN4, PFDN6, PFKL, PFN4, PGAP3, PGD, PGGHG, PGP, PGPEP1, PHF14, PHKA2, PHKG2, PHRF1, PHYKPL, PICK1, PIDD1, PIGB, PIGC, PIGL, PIK3CB, PILRB, PIM3, PIR, PITPNM2, PIWIL4, PKM, PKN1, PLA2G2F, PLAU, PLB1, PLCB2, PLCE1, PLCG1, PLD6, PLEKHA2, PLEKHG4, PLEKHN1, PLIN4, PLIN5, PLK3, PLPPR3, PLXNA3, PLXNB1, PLXNB3, PMM1, PMM2, PMS1, PNKP, PNPLA1, PNPLA2, PNPO, POLM, POLQ, POLR1H, POLR2I, POLR2J, POLR2J3, POLRMT, POMGNT1, POMT1, PON2, POPDC3, PPAN, PPCDC, PPIL2, PPIP5K1, PPIP5K2, PPP1R14B, PPP1R1B, PPP1R27, PPP1R35, PPP1R3E, PPP2R3B, PRAM1, PRAP1, PRDX5, PRELID3B, PRG2, PRG3, PRICKLE3, PRKCZ, PROCR, PROK2, PRPF40B, PRR13, PRR14, PRR7, PRRT4, PRSS36, PRTN3, PRXL2A, PSEN2, PSENEN, PSMA1, PSMA4, PSMC2, PSMC5, PSMD13, PSMD7, PSME3IP1, PSME4, PTDSS2, PTK6, PTPMT1, PTPN23, PTPN6, PTPN7, PTPRS, PTRH2, PTS, PUM3, PUS1, PVR, PWWP2B, PYGL, QDPR, QTGAL, QTRT1, RAB32, RAB37, RAB3D, RAB3IP, RAB43, RAB44, RAB9A, RABGGTB, RAC2, RAD9A, RAI1, RANBP1, RANBP9, RAPGEF1, RARG, RASGRP2, RBCK1, RBIS, RBM19, RBM25, RBM28, RBM6, RBPJL, RBSN, RCHY1, RECQL4, RELB, RELL2, RELT, RENBP, REPIN1, REPS1, REXO1, REXO2, RGCC, RGS18, RHBDD3, RHBDF2, RHOQ, RHOT2, RHPN1, RILP, RINL, RINT1, RLIG1, RMND5B, RNASEK, RNASET2, RNF123, RNF126, RNF24, RNF44, RNF5, RNPEPL1, ROMO1, ROPN1L, RP9, RPE, RPGR, RPL26L1, RPL34, RPL36AL, RPL37, RPL38, RPLP1, RPLP2, RPS19, RPS24, RPS26, RRAGB, RRBP1, RRP12, RRP7A, RRP9, RRS1, RSKR, RTEL1, RTRAF, RYR2, S100A8, S100A9, S100P, S1PR3, SAMD10, SASS6, SBNO2, SCMH1, SCNN1D, SCRIB, SCX, SDF2L1, SDF4, SDHB, SDSL, SEC11A, SEC11C, SEC16A, SEC61G, SEC62, SEL1L3, SELENOK, SELENOO, SELPLG, SEMA3F, SEMA4A, SEMA6B, SEPTIN1, SERHL2, SERPINB1, SERPINB10, SF3A3, SFI1, SFT2D1, SFXN4, SFXN5, SH2D2A, SH2D3A, SH2D3C, SH2D4A, SH2D4B, SH3BGR, SH3BGRL3, SH3BP1, SH3BP2, SH3GLB2, SHARPIN, SHISAL2A, SIPA1, SIRAL2, SIRPA, SIRT6, SIRT7, SKIL, SLAMF8, SLC11A1, SLC15A2, SLC16A14, SLC16A3, SLC17A9, SLC18A1, SLC22A15, SLC22A16, SLC22A31, SLC22A4, SLC22A5, SLC25A10, SLC25A13, SLC25A28, SLC25A37, SLC25A39, SLC25A45, SLC26A1, SLC26A2, SLC26A8, SLC28A3, SLC29A2, SLC30A1, SLC33A2, SLC35B1, SLC35D4, SLC35H1, SLC36A1, SLC38A10, SLC38A12, SLC38A5, SLC38A7, SLC39A3, SLC39A4, SLC40A1, SLC43A1, SLC45A4, SLC48A1, SLC49A3, SLC51A, SLC5A10, SLC75A1, SLC8B1, SLCO4A1, SLIRP, SLPI, SLX9, SMIM20, SMIM3, SMPD2, SMPDL3B, SMTN, SNAPC4, SNF8, SNRK, SNRPA, SNRPB2, SNRPD1, SNRPD3, SNRPF, SNX19, SOD1, SP140, SPAG4, SPAG7, SPATA20, SPDYE1, SPG21, SPG7, SPHK1, SPI1, SPN, SPNS1, SPP1, SPRN, SPSB3, SPTBN1, SQSTM1, SREBF1, SRGN, SRM, SRP14, SRP19, SRPK3, SRPRB, SRSF8, SRXN1, SSB, SSBP1, SSR4, STAC3, STAP1, STARD3, STEAP3, STIP1, STK11, STK11IP, STRIP2, STX16, STX1A, STXBP2, STXBP5, STYXL1, SUCO, SULF2, SUPV3L1, SURF6, SUSD3, SV2A, SVIL, SVIP, SYCP2L, SYK, SYNGR2, SYNPO2, SYTL1, SZT2, TAF1C, TAF6L, TALDO1, TAMM41, TANGO6, TARP, TAS1R3, TASL, TAX1BP1, TBC1D1, TBC1D15, TBCA, TBK1, TCEANC, TCF25, TCIRG1, TEAD3, TEDC1, TELO2, TENT5A, TESPA1, TEX2, TEX22, TEX29, TGFB1, TGIF1, TGM3, THADA, THEMIS2, THOC1, THOC7, THYN1, TIMM17B, TIMM8A, TIMM8B, TIMM9, TIMMDC1, TKT, TLE6, TMA7, TMC6, TMC8, TMCO4, TMEM120A, TMEM138, TMEM147, TMEM156, TMEM160, TMEM161A, TMEM182, TMEM198, TMEM205, TMEM208, TMEM238, TMEM240, TMEM259, TMEM38B, TMEM41B, TMEM63B, TMEM79, TMEM88, TMPRSS4, TMPRSS9, TMX2, TNFAIP2, TNFAIP8, TNIP2, TNK1, TNS2, TNXB, TOGARAM2, TONSL, TP53I13, TP53I3, TP53RK, TPP1, TPRA1, TRABD, TRAF3, TRAPPC12, TRAPPC14, TRAPPC5, TRIB3, TRIM11, TRIM14, TRIM65, TRMT1, TRMT11, TRMT2A, TRMT61A, TRMU, TRPT1, TRPV6, TRUB2, TSC2, TSEN15, TSN, TSPAN14, TSPAN32, TSPAN4, TSPYL2, TSR3, TTC7B, TTN, TTPAL, TTYH3, TUBA4A, TUBE1, TUBG2, TVP23C, TYMP, TYROBP, UAP1, UAP1L1, UBALD1, UBE2G2, UBE2M, UBL5, UBR4, UBXN11, UBXN8, UCHL1, UCHL3, UCKL1, UCN, UCN2, UCP2, UGGT2, ULK1, ULK3, UNC119, UNC13D, UNC80, UNKL, UPB1, UPF3A, UPP1, UPRT, UQCC2, UQCR11, UQCRB, URGCP, USP15, USP31, UTP11, UTP15, UVSSA, VAMP8, VARS2, VASP, VCX, VDAC1, VENTX, VILL, VIT, VMA12, VPS13A, VPS41, VRK1, VSIG4, VWCE, WBP2, WDR11, WDR13, WDR27, WDR46, WDR62, WDR73, WDR75, WDR81, WDR90, WNT7B, WRNIP1, WSB1, WWP2, XPA, XRCC3, XYLB, YAF2, YIF1A, YIF1B, YIPF2, YJEFN3, ZBTB40, ZBTB48, ZBTB7A, ZBTB7B, ZC3H12A, ZC3H8, ZCWPW1, ZDHHC11, ZDHHC13, ZDHHC16, ZFHX2, ZFPM1, ZGPAT, ZMIZ2, ZNF142, ZNF160, ZNF189, ZNF195, ZNF202, ZNF226, ZNF248, ZNF26, ZNF266, ZNF276, ZNF280C, ZNF300, ZNF316, ZNF331, ZNF334, ZNF337, ZNF354A, ZNF414, ZNF438, ZNF44, ZNF469, ZNF559, ZNF57, ZNF587, ZNF593, ZNF595, ZNF597, ZNF598, ZNF692, ZNF700, ZNF740, ZNF746, ZNF777, ZNF778, ZNF789, ZNF839, ZNF841, ZNF90, ZNG1A, ZNG1E, ZNG1F, ZRSR2, ZSCAN9, ZSWIM7, ZSWIM8

Column: ADVS-12-2502740-s001.xlsx-NB-4_DEGs-Unnamed_1
Genes (1653): ABCA1, ABCA3, ABCB10, ABCG1, ABHD16A, ABHD2, ABHD4, ABI2, ABI3, ABLIM1, ABRAXAS1, ABT1, ABTB2, ABTB3, ACAT2, ACE, ACER2, ACOX2, ACSS1, ACSS2, ACTA2, ACVR1B, ADAM10, ADAM17, ADAM22, ADAMTS10, ADAMTS15, ADAMTS2, ADAR, ADCY6, ADCY7, ADCY9, ADGRA2, ADGRE2, ADH5, ADI1, ADK, ADM, ADORA2B, ADRB1, ADRB2, AFF3, AGAP1, AGO4, AGPAT1, AGRN, AHCY, AHCYL2, AHDC1, AHNAK, AHR, AIDA, AJUBA, AK4, AKAP13, AKNA, ALAD, ALDH2, ALDH9A1, ALDOC, ALOX5, AMIGO1, AMN1, AMZ1, ANGPT1, ANGPTL2, ANGPTL4, ANKH, ANKRD27, ANKRD35, ANKRD42, ANKRD44, ANKS6, ANO6, ANO8, ANXA1, ANXA2, ANXA6, ANXA8, ANXA8L1, AP1M1, AP1S1, AP2M1, AP3B1, APAF1, APBB1, APBB1IP, APEX1, APH1A, APLN, APOBEC3B, APOBEC3C, APOBEC3G, APOL6, AQP3, AQP5, ARHGAP1, ARHGAP12, ARHGAP18, ARHGAP19, ARHGAP25, ARHGEF17, ARHGEF3, ARHGEF4, ARHGEF40, ARID3B, ARID5B, ARK2C, ARL3, ARL6IP6, ARPP19, ARRB1, ARRDC3, ARSK, ASF1B, ASIC1, ASMTL, ASPH, ASS1, ASXL2, ATG13, ATL1, ATM, ATP1A3, ATP1B1, ATP2B1, ATP2B2, ATP2B4, ATP6V1B2, ATP7A, ATP7B, ATXN1, ATXN7L3, AUTS2, AVIL, AZIN2, B2M, B4GAT1, BAIAP3, BAK1, BATF3, BAZ2A, BCAT1, BCL11A, BCL11B, BCL2, BCL2L10, BCL7A, BCL9L, BCR, BEND5, BHLHE41, BIN1, BIN2, BLVRB, BMF, BMP8B, BMPR1A, BNIP3, BPHL, BRD2, BRD3OS, BRF2, BRPF1, BTBD7, BTG1, BTK, BTN3A1, BTN3A2, BTN3A3, BZW1, C12orf57, C12orf75, C1QBP, C1orf21, C2CD2L, C2CD5, CABLES1, CACNA1E, CACNB4, CALCOCO1, CALHM2, CALM1, CALM2, CALM3, CALU, CAMK1D, CAMK2D, CANT1, CAPG, CAPN1, CAPN2, CAPNS1, CARD19, CASKIN2, CASP3, CASP4, CASP7, CASS4, CASZ1, CBR3, CBS, CBX1, CBX2, CBX4, CBX5, CCDC107, CCDC126, CCDC136, CCDC3, CCDC69, CCDC74A, CCDC85C, CCNA1, CCNA2, CCND3, CCNF, CCNG2, CCNI, CCNJL, CCP110, CCR1, CCR2, CCR7, CCSAP, CD164, CD1D, CD244, CD248, CD300A, CD300C, CD300LB, CD33, CD3G, CD4, CD44, CD53, CD79B, CD86, CD8A, CD9, CD99, CD99L2, CDC26, CDC42, CDC42BPB, CDC42EP3, CDC42SE1, CDC6, CDCA5, CDCA7, CDCA7L, CDCP1, CDK18, CDK19, CDK2, CDK8, CDKN1A, CDKN1C, CDKN2C, CDKN2D, CDT1, CEBPA, CECR2, CELF2, CELSR2, CEP170, CEP19, CERKL, CERS4, CFD, CHAF1B, CHAT, CHD5, CHST11, CHST13, CHST2, CHTF8, CIC, CKAP2L, CLIC1, CLIC4, CLIP1, CLIP2, CLN6, CLNS1A, CLSPN, CLSTN1, CLU, CMKLR1, CMPK2, CMTM3, CMTM8, CNIH1, CNIH3, CNNM4, CNP, CNR2, COL5A1, COL6A1, COL6A2, COL9A3, CORO1C, CPAMD8, CPPED1, CPT1A, CRADD, CREBBP, CREBL2, CRISPLD2, CRKL, CRY2, CRYBG3, CSNK1A1, CSRNP1, CST3, CTDP1, CTDSP1, CTDSP2, CTDSPL2, CTHRC1, CTNNA1, CTNNBIP1, CTSB, CTSF, CTSS, CTSW, CUL4B, CYB561A3, CYFIP1, CYP1B1, CYP2E1, CYP2W1, CYRIA, CYSLTR1, CYTH3, CYTL1, DAB2IP, DAP, DBNDD1, DBT, DCAF12, DCBLD1, DCK, DCLRE1B, DCTN2, DDAH2, DDOST, DDR1, DDX60, DENND10, DENND4C, DENND6A, DEPTOR, DES, DESI2, DEXI, DGCR2, DGKE, DGKH, DHCR24, DHFR, DHRS3, DHTKD1, DIAPH1, DIXDC1, DLG4, DLG5, DLK1, DLL1, DLST, DLX4, DMPK, DMWD, DNAAF9, DNASE2, DNM1, DNMBP, DNMT3B, DOCK11, DOCK2, DOCK8, DOK4, DPEP2, DPYD, DPYSL2, DR1, DRC10, DRC8, DSE, DSP, DTX3L, DUSP10, DUSP15, DUSP22, DUSP3, DUSP5, DUSP6, DUSP7, DUSP9, DYNC1H1, DYNC1I2, DYNC2H1, DYNLL2, E2F1, E2F2, E2F8, EAPP, EBF3, EBF4, ECE1, EEF2, EEF2K, EEIG2, EFHC2, EFR3B, EGR2, EHD2, EIF2AK2, EIF2B2, EIF3A, EIF4EBP2, ELF1, ELFN1, ELK1, ELK3, ELK4, ELOVL3, ELOVL5, EMID1, EMILIN2, EMP1, ENAH, ENC1, EPB41, EPB41L1, EPB41L2, EPDR1, EPHA1, EPHB2, EPHB3, EPHB4, EPHX1, EPSTI1, ERAP1, ERBIN, ERFE, ERGIC1, ERMP1, ERRFI1, ERV3-1, ERVH48-1, ESPN, ESYT1, ETHE1, ETS1, ETV4, EVI2B, EVPL, EXT1, EZH1, EZR, F3, FADD, FAM111A, FAM131B, FAM161A, FAM168A, FAM171A2, FAM20B, FAM217B, FAM220A, FAM227B, FAM43A, FAM78A, FAM89A, FAM8A1, FANCE, FBXL14, FBXL3, FBXL8, FBXO45, FBXO5, FCGBP, FCGR2A, FCGR2B, FCHSD2, FDFT1, FDPS, FDXR, FFAR4, FGD3, FGF6, FGFBP3, FGFR1, FGFR3, FGFR4, FGFRL1, FHL1, FHOD1, FKBP5, FKBP9, FLI1, FLNB, FLNC, FLOT2, FLT1, FLT3, FMNL3, FNBP1L, FNDC10, FNDC8, FOSL2, FOXN2, FOXN3, FOXO3, FOXO4, FOXO6, FRAT1, FSCN1, FUBP3, FUCA1, FUT1, FUT8, FYN, FZD1, FZD2, FZD7, G3BP1, G3BP2, GAB2, GABRD, GALK1, GALNT12, GALNT2, GALNT9, GARRE1, GAS2L1, GATA3, GBP2, GBX2, GCHFR, GCNT1, GCNT2, GDPD5, GHDC, GINM1, GINS2, GJC1, GLCE, GLIPR1, GLIPR2, GLIS2, GLRX, GMCL1, GMFG, GMPR, GNA11, GNA12, GNA15, GNAS, GNB5, GNG2, GNG7, GOLGA8G, GPAT3, GPR141, GPR146, GPR153, GPR55, GPR68, GPRC5C, GPSM2, GPSM3, GPT2, GPX1, GRIK3, GRN, GSG1, GSN, GSTM2, GSTM4, GTF2F1, GTSE1, H2AC11, H2BC13, H2BC21, H2BC5, H3-3B, HACD1, HADH, HAPSTR1, HAVCR2, HBP1, HDAC11, HDAC5, HDHD5, HEBP1, HECW2, HEG1, HELZ, HELZ2, HERC5, HERC6, HES1, HES2, HEXB, HGSNAT, HHEX, HIF1A, HILPDA, HIPK2, HIRIP3, HK1, HK2, HLA-A, HLA-B, HLA-C, HLA-E, HLX, HMGB3, HMGCR, HMGCS1, HMX3, HNRNPR, HNRNPUL1, HOOK3, HOXA1, HOXA3, HOXA4, HOXB9, HOXC10, HOXC4, HP1BP3, HPS3, HPS6, HR, HS1BP3, HS2ST1, HS3ST3A1, HS3ST3B1, HS6ST1, HSD3B7, HSPA8, HSPG2, HTRA2, ICAM4, IDH2, IDI1, IDS, IFFO2, IFI16, IFI44L, IFIH1, IFIT1, IFIT2, IFIT3, IFIT5, IFITM1, IFITM2, IFT20, IGBP1, IGDCC4, IGF2R, IGFBP2, IGFBP4, IGFBP7, IGFLR1, IGSF3, IGSF8, IGSF9B, IL10RA, IL13RA1, IL16, IL17RA, IL17RE, IL1R1, IL1RN, IL27RA, IL2RB, IL6R, IL9R, ILF2, ILK, INF2, INKA2, INPP5D, INTS6, IQGAP1, IQGAP2, IQSEC2, IRAG1, IRAK2, IRF2, IRF2BPL, IRF5, IRF7, IRF8, IRF9, IRS1, IRX3, IRX5, ITCH, ITGA11, ITGA3, ITGA4, ITGA6, ITGA7, ITGB1, ITGB7, ITM2A, ITM2B, ITM2C, ITPKA, ITPKB, ITPR3, ITPRIPL2, JAML, JAZF1, JUN, JUP, KANK1, KANK2, KANSL1, KATNB1, KCNG1, KCNG2, KCNMB4, KCNN4, KCTD1, KCTD10, KCTD11, KCTD20, KCTD7, KCTD9, KDELR3, KDM1A, KDSR, KHK, KIAA1217, KIF13A, KIF20A, KIF2C, KIF3B, KIF4A, KIFBP, KIFC1, KIFC3, KIRREL3, KLF11, KLF13, KLF15, KLF2, KLF3, KLF4, KLF6, KLF9, KLHDC2, KLHDC8B, KLHL21, KLHL24, KLHL25, KLHL30, KLHL6, KLLN, KMO, KMT2A, KMT2C, KNL1, KPNA3, KRAS, KREMEN1, KRT81, KRT86, LAMB1, LARGE1, LASP1, LASP1NB, LATS2, LCN10, LCN6, LCP1, LDLR, LDLRAP1, LGALS3, LGALS3BP, LHFPL6, LHX6, LILRA1, LILRA2, LILRB4, LIMS2, LIX1L, LMBR1L, LMNA, LMNB1, LMTK2, LNPEP, LOC728392, LONRF1, LPAR5, LPAR6, LPIN1, LPL, LRFN1, LRP4, LRRC20, LRRC8A, LRRC8B, LRRC8C, LRTM2, LSS, LTA4H, LTK, LUC7L2, LUZP1, LY86, LYN, LYPD6, LYPD6B, LYSMD2, MACF1, MAFA, MAGT1, MALT1, MAML1, MAML2, MAML3, MAN1A2, MAP1A, MAP2K1, MAP3K1, MAP3K2, MAP3K20, MAP3K5, MAP3K6, MAP4, MAP7D1, MAPK1IP1L, MAPK6, MAPRE1, MAPRE2, MARCHF8, MARVELD1, MASTL, MAT2A, MAT2B, MAX, MAZ, MBNL3, MBOAT7, MBP, MC1R, MCAM, MCF2L, MCM3, MCM4, MCM5, MCM6, MCM7, MCMBP, MCRIP1, MCTP2, MDGA1, MED13L, MED20, MEF2A, MEGF6, MEX3A, MEX3B, MEX3D, MFAP4, MFGE8, MFHAS1, MGAT1, MGAT3, MGAT4A, MGST3, MICAL2, MIDEAS, MILR1, MINDY1, MINDY2, MKI67, MLLT3, MMP14, MMP15, MMP19, MMP2, MMP25, MMRN2, MPIG6B, MPP2, MPRIP, MPZL1, MRC2, MRE11, MRGPRE, MRGPRF, MRPL10, MRPL45, MRPL49, MRPS27, MSN, MTCH1, MTMR10, MTMR4, MTSS1, MTUS1, MX1, MXRA7, MYBL2, MYC, MYCBP2, MYCL, MYD88, MYH9, MYL6B, MYLIP, MYO1B, MYO1C, MYOF, N4BP1, N4BP2, NAAA, NAB2, NAV3, NBPF3, NCALD, NCAM1, NCAPD2, NCAPG2, NCAPH, NCOA3, NCS1, NDE1, NDRG2, NDRG3, NDUFA8, NEDD4L, NEIL2, NEK7, NFATC4, NFE2L2, NFIL3, NFYC, NHLRC4, NHSL2, NIBAN2, NKD1, NKD2, NKX3-2, NLGN2, NLRP1, NLRP3, NMT2, NOA1, NOD2, NOG, NOL4L, NPAS2, NPIPB6, NPR1, NPTXR, NR1D2, NR1H3, NR2F1, NR2F2, NR3C1, NRARP, NRBP1, NRBP2, NREP, NRM, NRN1, NRP1, NRROS, NRTN, NSF, NT5DC2, NTN1, NTRK1, NUDT5, NUDT7, NUSAP1, NXN, NYNRIN, OAS1, OAS2, OAS3, OASL, OBSCN, OGDH, OIP5, OLFML2A, ORAI1, OSBPL11, OSBPL8, OTUD1, OTULINL, P2RX7, P2RY8, PABPC1, PACS1, PACSIN2, PACSIN3, PAFAH1B1, PAG1, PAIP2, PALM, PAQR4, PARP1, PARP11, PARP12, PARP14, PARP16, PARP4, PARP9, PARS2, PBK, PBX2, PC, PCED1B, PCIF1, PCM1, PCMT1, PCYOX1, PDCD4, PDCD7, PDE4A, PDE6G, PDE9A, PDGFA, PDIA6, PDLIM1, PDLIM2, PDP1, PDS5B, PEA15, PFKFB3, PGAM1, PGBD5, PGK1, PHACTR1, PHF13, PHF7, PHGDH, PHLDA1, PHLDB1, PHLPP1, PI4K2A, PIAS3, PIGX, PIK3AP1, PIK3C2B, PIK3IP1, PIK3R1, PIK3R6, PIM1, PIP4P2, PITPNC1, PJA1, PJA2, PKDCC, PLA2G15, PLAUR, PLCG2, PLCH1, PLD2, PLD4, PLEC, PLEK, PLEKHG3, PLEKHG5, PLEKHO1, PLK1, PLOD1, PLP2, PLPBP, PLSCR1, PMVK, PNMA1, PNRC1, PODXL, POFUT1, POFUT4, POGLUT2, POGLUT3, POLA1, POLR2A, POU2F2, POU3F3, PPP1CA, PPP1CC, PPP1R16B, PPP3CA, PPT1, PPTC7, PRAG1, PRCP, PRDM8, PRDX3, PRELID2, PREX1, PRF1, PRIM1, PRKACB, PRKAG2, PRKAR2A, PRKCB, PRKCE, PRKCQ, PRKD3, PRMT2, PROC, PROX2, PRPH, PRR11, PRR15, PRXL2B, PSD3, PSIP1, PSMB8, PSMB9, PTCH1, PTEN, PTGDR2, PTGES3, PTGFRN, PTGIR, PTK7, PTPN13, PTPN14, PTPN3, PTPRC, PTPRE, PTPRJ, PTPRN2, PTTG1IP, PTX3, PUDP, PUF60, PXDN, PXMP2, PXN, QKI, QPRT, RAB15, RAB27B, RAB35, RAB38, RAB40B, RAB4A, RAB6B, RAB7B, RAB8A, RACGAP1, RAD21, RAD23B, RAD51, RALGPS2, RAP1B, RAP1GAP2, RAP2A, RASA3, RASAL2, RASGRF1, RASGRP3, RASGRP4, RASL10A, RASL11A, RASSF5, RASSF8, RB1, RBBP4, RBFOX2, RBM4, RBMS2, RBMX, RBMXL1, RBP4, RCBTB2, RCC1, RCN2, RCOR2, RECK, REEP2, REPS2, RESF1, RFC1, RGS14, RGS2, RGS3, RGS9BP, RHOB, RIC1, RIC8A, RIGI, RIMBP3, RIOX2, RIPOR2, RMI2, RNF125, RNF130, RNF144A, RNF149, RNF168, RNF182, RNF19B, RNF213, RNF26, RNF41, ROCK1, ROCK2, RPL7L1, RPRD2, RPSA, RPSA2, RRM2, RSAD2, RSBN1L, RTCB, RTKN2, RTL5, RTN4R, RTN4RL2, RUNX1, RUNX3, RYBP, S100A10, SAE1, SAMD9, SAMD9L, SAMHD1, SARDH, SASH3, SATB1, SBF1, SBK1, SC5D, SCARB2, SCART1, SCD, SCPEP1, SDC1, SDC2, SDE2, SDHA, SDHC, SDHD, SEC14L1, SEC22C, SEMA3G, SEMA6C, SENP7, SEPTIN10, SEPTIN6, SEPTIN7, SEPTIN9, SERBP1, SERINC5, SERPINE1, SERPINF1, SERPINH1, SERTAD1, SESN1, SESN3, SETD7, SFMBT2, SFXN3, SGK1, SH2B2, SH3BP5, SH3BP5L, SH3GLB1, SH3KBP1, SH3PXD2A, SH3PXD2B, SH3RF3, SHANK1, SHB, SHC3, SHFL, SHISA2, SHKBP1, SIDT2, SIGLEC14, SIGLEC5, SIGLEC6, SIK2, SIN3A, SIPA1L3, SIRPB2, SIRPG, SIRT2, SLA, SLA2, SLBP, SLC12A2, SLC12A7, SLC16A2, SLC1A4, SLC20A1, SLC20A2, SLC24A3, SLC25A23, SLC25A3, SLC25A40, SLC25A42, SLC25A43, SLC27A1, SLC27A3, SLC27A6, SLC2A1, SLC2A3, SLC2A9, SLC31A2, SLC35A4, SLC35E4, SLC35F6, SLC37A3, SLC38A2, SLC39A1, SLC39A10, SLC39A11, SLC41A3, SLC44A2, SLC45A3, SLC6A8, SLCO2A1, SLCO5A1, SLFN11, SLFN5, SMAD2, SMAD3, SMAD4, SMAD6, SMAD7, SMAGP, SMAP2, SMARCD1, SMIM14, SMPD1, SMURF2, SMYD2, SNAI1, SNAPC2, SNN, SNPH, SNRNP48, SNTB1, SNTB2, SNX1, SNX20, SNX30, SNX8, SOCS1, SOCS5, SOCS7, SORBS3, SORL1, SOX18, SOX4, SP100, SP110, SP3, SP4, SPARC, SPATA2, SPATA2L, SPATS2L, SPC25, SPEN, SPINDOC, SPINT1, SPNS2, SPRED1, SPRED2, SPRY1, SPRY2, SPRY4, SPSB1, SPTB, SQLE, SREBF2, SRGAP2, SRGAP2B, SRGAP3, SSBP2, SSBP3, SSH1, SSH2, SSNA1, ST3GAL5, ST6GALNAC6, STAB1, STAG1, STAG2, STAR, STARD4, STARD8, STARD9, STAT1, STAT3, STIL, STIM1, STIM2, STK10, STK17B, STK24, STK32B, STK32C, STK40, STMN3, STN1, STRA6, STS, STT3B, STX2, STX6, STXBP1, SUCNR1, SUFU, SUMO3, SUN2, SVBP, SWAP70, SYNE3, SYNGR1, SYNJ2, SYNM, SYNPO, SYNPO2L, SYT11, SYTL3, SZRD1, TAB1, TAB2, TACC2, TAF9B, TAMALIN, TAP1, TATDN2, TBC1D24, TBC1D2B, TBC1D5, TBL1X, TCAIM, TCF19, TCFL5, TCN2, TCP11L2, TDRD15, TEF, TENT5B, TENT5C, TERT, TESK1, TFCP2, TFDP1, TFDP2, TFE3, TGFB1I1, TGFBR1, TGFBR2, TGIF2, TGOLN2, THBS1, THRA, THUMPD1, TIPARP, TIPE1, TK1, TLE5, TLR1, TLR6, TM9SF1, TMBIM1, TMCC2, TMCO6, TMEM109, TMEM116, TMEM121B, TMEM131L, TMEM140, TMEM158, TMEM220, TMEM243, TMEM245, TMEM266, TMEM38A, TMEM52, TMEM53, TMEM71, TMEM8B, TMEM97, TMOD2, TMOD3, TMPO, TMSB10, TMT1A, TMTC2, TMX4, TNFRSF1B, TNFRSF21, TNFRSF25, TNFRSF4, TNFSF10, TNFSF13B, TNFSF14, TNIK, TNN, TNR, TNRC6B, TNS4, TOP2A, TOX2, TP53I11, TPM4, TPSAB1, TPST2, TPX2, TRAF1, TRAF3IP3, TRAM1, TRAM2, TRANK1, TRAPPC9, TREM1, TRIB2, TRIM13, TRIM22, TRIM25, TRIM38, TRIM5, TRIM56, TRIM8, TRIM9, TRPV2, TSC22D1, TSC22D3, TSC22D4, TSPAN18, TTC7A, TTC9C, TTLL1, TUBA1A, TUBA1B, TUBA1C, TUBA8, TUBB2A, TUBB3, TUBB4A, TUBB4B, TWF1, TXNDC16, TXNIP, TYMS, TYRO3, UBA7, UBASH3B, UBE2H, UBE2L6, UBE2Z, UBR7, UBTD1, UBTD2, UCK1, UCK2, UGCG, UGDH, UHRF1, UNC119B, UNC5C, UNCX, UPK3B, UROC1, USP12, USP18, USP3, USP53, UTRN, VAMP1, VANGL1, VASH1, VGF, VGLL4, VIM, VPS26B, VPS26C, WASF1, WASF2, WASHC4, WBP11, WDR31, WDR76, WIPF2, WNT6, WT1, WWC3, WWOX, XBP1, XIRP1, XPR1, XRCC1, XRN2, XYLT1, YBX2, YEATS4, YPEL3, YWHAG, YWHAH, YWHAQ, YWHAZ, ZBED6, ZBTB18, ZBTB42, ZC3H12D, ZCCHC24, ZDHHC20, ZEB2, ZFP36L1, ZFP36L2, ZFTA, ZFYVE28, ZFYVE9, ZNF106, ZNF117, ZNF175, ZNF217, ZNF219, ZNF367, ZNF395, ZNF436, ZNF445, ZNF467, ZNF580, ZNF581, ZNF616, ZNF618, ZNF629, ZNF652, ZNF710, ZNF718, ZNF737, ZNF792, ZNF821, ZNF853, ZNRF1, ZSCAN25, ZXDC, ZYG11B, ZYX
